Paper: PMC3245807
Source: Rummagene, which extracts columns of genes from supplementary tables. Genes are given as human symbols even where the study used another organism, and not in the table's order.

Column: v1.xml-Table_1-Unnamed_0
Genes (29): TAF11, GTF2A2, CCL11, PGR, SLPI, SRA1, MAPK13, NCOR1, STAT5A, IL2, POLR2H, CSN2, CD3E, CCL2, KRT35, NRIP1, IL1RN, PCK2, NRAS, PIK3R4, GTF2H5, JAK3, MED1, SMARCA2, POU2F2, TAF7L, PIK3C2G, NFKBIA, MAPK11
